Paper: PMC10802571
Gene lists read by software from the paper's tables and supplementary files (Rummagene). Names were converted to human gene symbols, whatever the organism studied; row order is not kept.

Column: media-5.xlsx-Figure6S2-cytokine
Genes (18): CALCA, CCL2, CCL5, CXCL10, CXCL9, IL10, IL13, IL15, IL17A, IL2, IL3, IL4, IL5, IL6, IL7, IL9, LIF, VEGFA
